Gene lists read by software from the paper's tables and supplementary files (Rummagene). Names were converted to human gene symbols, whatever the organism studied; row order is not kept.

Genes (33): CNN2 SORBS1 HACD1 PRKACB JPH2 CSRP1 SVIL SMTN ACTN4 YWHAZ DES ACO2 MYL6 ACTN1 DSTN BSG CNN1 DMPK GAPDH SYNPO2 MYL9 TGFB1I1 TLN1 PARVA FLNA EML1 CKM TAGLN TNS1 ACTA2 TPM1 TPM2 ANXA6
Column: pone.0133751.s016.xlsx-SRF_binding_site_matching_with-S7_Table_A_list_of_SRF-regulated_proteins_identified_in_the_jejunal_smooth_muscle_from_SMC-specific_Srf_knock_mice
Caption: supporting that they may be direct targets of SRF in SMCs (Fig 4G and **S7 Table**)  A list of SRF-regulated proteins identified in the jejunal smooth muscle from SMC-specific Srf knock mice.(XLSX)  Click here for additional data file

Paper: PMC4524680
